Paper: PMC9073317
Source: Rummagene, which extracts columns of genes from supplementary tables. Genes are given as human symbols even where the study used another organism, and not in the table's order.

Column: main.nxml--Gene_name
Caption: scores were extracted to explain the comprehensive regulatory effect of JHT. As shown in **Table 1**  Detailed information for the screened targets involved in chronic superficial gastritis (CSG)-associated symptoms, such as “chi,” “blood,” “pain,” and “inflammation” based on scoring evaluation and an analysis of their association with gastritisSIGMAR1MMP2APPF3SYKALOX5DRD1DRD2AKR1B1CHRM1CHRM4TYMSDRD3TUBB1HTR1AHTR2APTGS1PTGS2MPOXDHSLC18A2
Genes (21): DRD1, HTR1A, APP, DRD2, TUBB1, ALOX5, SYK, DRD3, AKR1B1, TYMS, PTGS1, CHRM1, HTR2A, XDH, MMP2, PTGS2, F3, MPO, CHRM4, SLC18A2, SIGMAR1
